Paper: PMC10667097 (part 4 of 6)
Gene lists read by software from the paper's tables and supplementary files (Rummagene). Names were converted to human gene symbols, whatever the organism studied; row order is not kept.

Column: 41589_2023_1392_MOESM7_ESM.xlsx-Fig_5b-FDR_controlled_two-sided_t-test_5_FDR_cutoff_s0_0_1_Genes_colored_red_in_plot_are_highlighted_genes_labeled_in_plot_are_bolded; 41589_2023_1392_MOESM7_ESM.xlsx-Fig_5d-FDR_controlled_two-sided_t-test_5_FDR_cutoff_s0_0_1_Genes_colored_red_in_plot_are_highlighted_genes_labeled_in_plot_are_bolded
Caption: **Source data**  Statistical source data
Genes (2221): SMARCAD1, NDE1, KRT23, RPL27A, SHMT1, PITRM1, ACACB, PQBP1, INTS11, CTSD, NCAPH2, TSG101, DEK, CLK3, SFSWAP, MAEA, PSMC5, HMGN1, HMGB1, CLASRP, SND1, PRPF6, DRG1, RBX1, CYCS, HAGH, GLRX3, PRPF40A, IDE, CENPM, RFC3, HMGA1, GTF2F2, JPH1, PALLD, G3BP2, PNPLA6, MRPL40, PSMA6, IMPA2, KIFC1, CKMT1B, ERCC2, KLHL7, CDC73, IGF2BP1, RPA2, SCLT1, IBA57, SRPK1, RBM42, TRA2B, XPO7, CHCHD3, DSC1, TTC7B, KRT71, TCEANC2, SAP30BP, TP53, NSUN4, WDR73, FN3KRP, CARD10, PBXIP1, RANBP10, CCNA2, ADRM1, USP27X, DDX46, KNOP1, AKAP9, NTPCR, RUBCNL, ERCC4, CAD, NUCKS1, TMEM33, TTC21B, MACROH2A1, YWHAE, PLS3, GTF2F1, NOP10, EIF1AX, RAE1, GLDC, COPE, ALDH18A1, DNAJC10, POLR2C, DNAJA3, MDN1, NDUFA9, MVP, VAC14, HNRNPA1, CCDC22, RPS5, EIF3K, UACA, MRPS2, MAP7D2, GTF3C1, KLHL9, ITPR2, NUP62, DNAJC7, NSRP1, OSBPL8, TOM1L2, ACTR2, GMPS, YBX3, MRM2, TPM3, SAMM50, GMNN, SON, RPAP3, CCDC97, EIF2S1, SRSF11, SDF4, SYNE2, JPT1, ADSS2, CNOT1, PPP2R2A, EIF3H, CAPZA1, LACRT, VCP, CAVIN1, CTR9, TMEM161A, COPG1, RPL19, STEEP1, EDC3, CNOT8, YBEY, HPRT1, EXOC3, GSPT1, LUC7L2, TRAPPC3, CLK1, BCLAF1, DCAF10, PREB, TOLLIP, HNRNPK, NUP88, MAP7D1, GPATCH1, CEP55, CARD19, UBTF, SLX9, YARS1, WAC, POLR2A, COG7, GLB1, HSPA1B, CCDC59, IQGAP3, IMPDH1, OSGEP, RRP36, GDI1, POLR2L, CCT4, TRIP12, NKRF, RANGAP1, TRIM37, PIK3C3, ILKAP, NPM1, NCAPD2, MPHOSPH10, HRNR, SLC3A2, DHX34, H1-10, CCNT1, PGD, RPL37A, EFR3A, GID8, RPL36AL, RSBN1L, GTPBP1, SCAF8, CLINT1, OPA1, APPBP2, WDR24, LRRC14, SF1, TSR1, EIF4E2, ILK, ANAPC10, RBFA, ABHD10, KPNB1, NIPSNAP2, NELFCD, MYH15, DDX17, APIP, RBM39, GIT2, LANCL2, MAP1A, CHUK, USP54, CCNL1, DSG2, MCCC2, HNRNPAB, KLHDC4, MTHFD2, TXNDC5, METTL15, RAD50, PCBP2, PSMD11, CTNNA1, AZI2, LIN7C, RPS3, WDR6, UPF1, SUMO1, ACAA1, CNOT9, DYNC1H1, IFT54, CTPS2, TCOF1, CORO1C, ZCCHC17, LPIN2, FEM1A, FBXL18, ALDH16A1, FADS1, RARS1, PRDX3, RRP1B, MAP3K5, GLUD1, ISYNA1, FANCI, ECD, KDM1A, SMC3, UFL1, NME2, CRBN, EIF3CL, IKBKG, IFT46, MED19, MED29, ANKRD28, EIF2B2, PPP4R2, SIPA1L2, MRPS7, NDUFS2, RPL6, IVL, DYNC1LI1, INIP, CHCHD1, TOMM20, GLA, AMOT, CAND1, PRRC2C, KLHL12, DDX1, MED8, SKIC3, RPL22L1, PHF5A, ZUP1, XPO5, FZR1, LTV1, APC, CACTIN, ERAL1, NUP35, CCT6A, EED, SRP9, SMU1, IPO11, NOP58, FBXO42, ZZEF1, HBS1L, DYNC1I2, HOOK2, EIF3M, AZGP1, NQO1, KBTBD4, NOC4L, RPS27L, NUSAP1, MRPL48, HYCC1, INTS6, ANAPC5, CIRSR, DGKZ, HAUS3, DHX57, PSMD13, TULP3, ELP5, DHX8, FBXO45, CDK8, UQCRH, GRWD1, ANXA2, NBAS, MRPL53, ARL1, ARNT, HACD3, BRD4, KPNA4, TAX1BP1, SRRT, PIGR, SNRPD2, SPG11, KRT14, EFTUD2, SKIC2, ERLIN2, NDUFA8, RPS8, SACK1D, EIF2S2, MRPS18C, PTPN13, CTBP1, CIP2A, BAIAP2, NISCH, POLR2H, NUDT16L1, CCT3, HNRNPU, PLOD2, SNX9, NUP93, DCAF5, PSAT1, SNRNP70, MAGOHB, GNL3L, RPL18, CEP170, SNRPA1, COMMD4, CFL1, VIM, TAF9, PELP1, PSMD2, RTTN, HNRNPH2, CPSF6, RAN, PRKRA, MCMBP, MRPL46, SPTBN2, TUBGCP6, LZTS2, LSM12, USP9X, SYNCRIP, DDX42, GNL3, CRY1, CDC25A, PDCD7, BRCC3, RBMX, IFT20, RACK1, HMMR, HEATR1, NFKB1, CLTC, H3-3A, EIPR1, BCOR, EPPK1, AP2B1, PFN1, ARHGEF2, SMN2, PRAME, ZNHIT6, TRIR, PINX1, RPGRIP1L, TPI1, DOP1A, AXIN1, SCGB1D2, RPL7A, RANBP9, MCM3, ELP2, ASPM, PHB1, IPO5, PLOD1, FAM76A, DBT, SESTD1, SMARCC1, GART, SCO2, TRIM27, PTGES3, TMA16, MCM6, POLR1D, MORF4L2, TBC1D10A, BUB3, PSMB5, KLHL13, KHSRP, FASTKD1, NF1, SCFD1, SNW1, COPS9, SRPRB, RPS17, DDTL, KLHDC3, RPP25L, IQGAP1, RPS25, NCBP1, QSER1, MED23, CXXC1, CSDE1, PHKA2, GOLGA2, FLG, ERICH1, IPO7, RSAD1, IPO4, BYSL, KRT6A, CASP14, FAF1, C1orf35, SEMG1, CUL3, ING5, COPS7B, RPS29, RANBP6, PRKCI, PTPN11, KCTD9, PPFIA3, PSMB2, ALKBH5, SYF2, CDK9, RNF40, WDR12, DCAF12, AHCY, RPS4X, PRKAR1A, SRP14, RPS21, INTS7, PPP2CB, TOP1, CDC6, L2HGDH, PRB1, EXOC6, AURKB, UBL4A, TCF25, TBKBP1, RIOK3, PAFAH1B1, RBM15, KHDRBS1, SZT2, SREK1IP1, BTF3L4, PPP6R2, PIK3R1, PLEC, ELAC2, MCCC1, LCN1, CYC1, GRSF1, RIOK2, PHLDB1, NKAPD1, MDH2, DDX54, ALOXE3, CSNK2A1, ZNF593, ESF1, CDK1, FBH1, SNRNP40, STRN3, MAGED2, SCAND1, MYO10, SLC25A13, RTCB, CDC42, AGPS, PPP6R3, NACA, HTATSF1, BTBD9, UBR5, TUBGCP4, SKIC8, EIF3I, LRRC59, AIP, EZR, PDCD11, COX7B, TFIP11, CNOT11, BOLA2B, THOC7, RPL30, ASF1B, FBXL3, THOC1, GSR, NOM1, RPS15, SUMO2, COMMD10, NASP, FBXW11, AIMP1, CDK11B, PHB2, HNRNPH1, CEP85L, PRDX1, RNF25, IRS4, SRSF6, CIT, S100A7, ANAPC7, BRD7, MYCBP2, TCF4, UFD1, TOR1AIP2, RCN1, FBXO9, ARHGAP19, IMMT, NPLOC4, TRIM44, TRPC4AP, PARD3, PSMB1, RPAP2, THOC2, CCDC6, PPIL4, AP3M1, SPRYD3, WDR33, CCNL2, PRKAA2, MCM4, NELFE, ATXN7L3, YTHDF2, SFPQ, S100A9, FAM76B, HIF1A, RABEP1, LYAR, XRCC6, PI4KA, HSPD1, KBTBD6, PLRG1, AAR2, RPS11, DCAF1, HERC2, FASN, MYO1D, AAMP, MRTO4, NUDT21, MCM2, SNRNP48, TSC2, CRKL, CWC22, CUL4B, NDUFS3, ABCD3, ALDH1B1, CCNK, NUP155, TRAPPC1, CNOT2, TGM3, POLR1F, NCAPD3, EIF4A3, SYNE1, KANK2, NHERF2, DHX29, CACYBP, PSMA3, LAS1L, KEAP1, DDB2, SNRNP200, CLTA, CALR, SEC24A, CUL1, KLHL22, CDC123, RPL13, PDHX, AIFM1, NRBF2, RPL35, MICU1, CREG1, FAM199X, TUBA1C, FBXO30, LOC102724594, MANF, ZNF638, PSMA2, KCTD7, COX17, SLC25A10, CUL2, GNL1, DOCK7, AP2M1, INTS14, CDKN2A, BAG2, VPS13B, SPTLC1, RIOK1, NDUFAF4, LONP1, CWF19L2, RPLP0, EXOSC4, DAP3, RADX, COMMD2, ZNF24, ANAPC4, MTCH1, MTHFD1, HNRNPD, GTF2E2, CEP250, ATG2B, SCAF4, UQCRC1, CSRP2, ZWILCH, TOPORS, PRPSAP1, PSMA5, RPS16, FAAP100, YWHAG, TXLNA, DCAF8, COMMD8, TARBP1, YTHDF3, MRPS31, RPS20, GPRASP2, PPIG, KRT13, TWF1, WDR18, TUBGCP5, FBXO5, RPUSD3, CTNNAL1, MAZ, RPAP1, CPNE3, FAM204A, NFKB2, FAM32A, RANBP2, UNK, ATP6V1A, ELOC, POLR1E, NIPSNAP1, PFN2, ZYG11B, HLA-A, YWHAQ, COL16A1, CDK5, RPL31, EDC4, USP37, SMC2, KPLCE, ARMC5, AMER1, IFT172, FIGNL1, MED4, DHX15, SNRNP35, CDC42BPA, MAGED1, ATF4, APEX1, YWHAB, RPL23A, RMND5A, GTPBP6, PCNA, SLC25A5, DDX47, EIF2B3, ACTR1A, NT5DC2, FBRS, SPRR2E, DCXR, ERCC3, CFI, NUBP2, SPRR1B, HDGFL2, FAM133B, AKAP8L, NMT1, RABGEF1, NEFL, PCM1, AKIRIN2, TARS3, DUT, GET4, MRPL19, PRPF31, COMMD3, PHKG2, PPP1CB, OAT, MRPL30, RPS28, CBR1, RUVBL2, MRPS34, PSMC4, RBBP4, AIMP2, EIF4H, ESYT2, RASEF, VPS72, SF3B4, ARCN1, DYNLRB1, BRWD3, PSMA7, CSTB, POLR2G, GAPVD1, MTREX, ZC3HAV1L, PSMD9, MRPL17, WDR19, PRCC, FUS, CRTAP, FBXO38, ACTA2, DCTN2, TRAP1, HSPA2, NEDD8, KRT78, TCAF1, JUP, EIF2B4, CSTF3, CSNK1E, DHX37, RPL38, RNF213, ANAPC16, EXOC5, MRPL39, UCK2, ECT2, CDC26, DPM1, MIS12, SDCBP, PDK3, SOD1, CCND2, DR1, RBM17, NUDT5, CBX4, WDR1, PHGDH, AUP1, PGAM1, FAF2, TONSL, ZNF207, FRG1, WDR59, RAD21, FLOT1, PSMA1, DDX23, AMFR, PADI2, TCP1, HAUS8, FBXO22, MIF, ASCC1, FNBP1L, UBB, UVRAG, ASCC3, SERPINC1, PPP1CA, BORA, CDIPT, HSPA5, SUZ12, ZRANB2, ANAPC1, DSG1, RICTOR, ALDOA, TRAF2, VARS1, WDR77, NCAPH, HECTD4, CCT5, PSMA4, ARMC8, CFAP45, RPS7, GLUL, SPTAN1, PIN4, DIDO1, LDHB, MYH10, KCTD5, ATP6V0A1, CTPS1, DECR2, HLA-B, FEM1C, FBXO33, PDIA3, AP3S1, CALU, MED31, RPL8, KPNA3, TAF7, NME1, HECTD3, OBI1, H2AX, SEH1L, CARNMT1, PARK7, RNPS1, KRT80, PCCA, TBC1D4, RND3, NUP54, PDCD5, BACC1, ERCC8, POLR2I, AFF4, ZC3H4, DDX5, TRIP13, TRAPPC2L, ARB2A, ANXA6, UBR4, PSMC2, RSRC1, SSRP1, ABCF1, SUPV3L1, CYFIP1, SCAF11, ATAD3A, PSMC3, POLR2J3, FKBP3, PPP4C, H4C1, NUP214, GNAI1, ALDH3A2, POLRMT, TRAPPC8, DDX39A, SCRIB, PSMD14, PIP5K1A, ELOB, PNMA1, GRAMD1A, U2SURP, ELP4, IRAK1, PAF1, VPS41, MATR3, FBXO11, EIF5B, CHD4, DDX52, ATM, KARS1, NET1, CUX1, RBIS, MORF4L1, FTSJ1, EXOC6B, RBM14, BTBD1, DNPEP, ATR, RPL36A, ZFPL1, BUD31, GADD45GIP1, CSTF1, UTP15, ADAR, UTP25, DNAJA2, CDK5RAP2, VPS51, SNIP1, PARP1, VWA8, SLC35E1, ZMAT2, RPL4, EXOC2, FBXL17, NOLC1, NOP14, CPSF2, CFAP97, POMP, CEP128, RBM26, IDH1, GPKOW, PCMT1, RPL24, LOC102724023, BID, DARS1, RING1, DPY30, SBSN, PSMC1, PSMB7, AKAP8, ACLY, MFAP1, TYK2, SNRPB2, SPECC1, CENPW, FBXO44, SF3A2, PFAS, SERBP1, IK, TUBA1B, DCAF7, FIP1L1, COIL, EXOC7, U2AF2, HBA2, BICD2, UBR2, PPIB, TUBD1, RPS12, LDHA, PES1, ARIH1, MYCBP, NUCLEOLIN, KRT6B, GEMIN5, THOC5, EIF4A1, EEF2, FSAF1, TRIO, KDELR2, SART1, STRAP, TBC1D10B, EAPP, DDX56, RUVBL1, SNX20, PNN, COMMD1, TRMT112, NBN, SEC16A, BRD2, LMNB1, CWC27, EMG1, MAN2C1, FAM91A1, KRT1, ATP5PB, SNRPD1, ANAPC13, SF3B1, MAP9, CNIH4, TNPO1, CDK4, CEP290, HERC1, FLOT2, MED14, TENT4B, UTP14A, HPS6, PNO1, LRRC41, TUBB4A, DCUN1D5, NOC2L, BRAT1, SEC61A1, EEF1E1, NOPCHAP1, POM121C, LTF, BECN1, STUB1, TGM1, MARCHF7, RAB11FIP5, CIAO1, FEN1, DCAF16, MYO1B, CPS1, PWP1, GTF2I, PLK4, CSNK1G3, FBXO48, PSMD6, PSMD8, RPS13, FRYL, U2AF1, SMC1A, GTF2H2, NUP153, NUP133, TMCO1, NCKAP1, MAX, COASY, DHX16, SUB1, USP24, HAUS6, CALCOCO2, ATP1A1, HAX1, INA, PRC1, EIF3B, DCP1A, INTS2, MRPS14, NLRX1, PHRF1, RPA1, RBM27, RNASE7, RPS10, BICD1, DYNLL1, TRAPPC6B, KLHDC10, SERPINB7, EDF1, FBL, BMS1, SF3A3, LAMTOR5, DDX21, CCNT2, PHKA1, MYO1C, BEX3, YIPF5, RPS15A, TCEAL4, GLRX5, PRPF8, CTNNB1, CLTB, PRPF3, NUDCD1, NRDE2, ANAPC15, LRR1, JPT2, TK1, ISOC1, CNOT7, IPO8, ERH, RSL1D1, TCHP, XPO1, WDR81, RPL12, GUF1, SARM1, INTS8, HMGN2, QARS1, AXIN2, MAP7D3, EMD, MOCOS, FARSB, SEC23A, LTN1, SRSF5, NDUFB10, DDX50, PPHLN1, RPS19, DNA2, INTS5, ECI2, CTNND1, DCAF13, MCTS2, RB1CC1, NAP1L1, ASF1A, RPL17, MTHFD1L, MYO6, RNF20, EEF1G, BUD23, SARAF, MKLN1, EIF4E, MAGED4, ATP5F1B, COG4, SUGP1, SRP72, PRPS1, YBX1, METTL13, GANAB, SF3B3, PRDX6, TUBB2A, NEURL4, MTPN, HNRNPA3, RPL3, POLR2E, COPS8, DNMT1, RRP15, COMMD6, RNF114, DCAF6, MTIF3, COX6B1, KIF7, LPIN1, FANCG, MRPS23, ATP6V1D, UPF2, SQSTM1, ZC3HAV1, VPS33A, MTDH, PRMT1, CEP135, HELLS, SREK1, CPSF3, GTF3C5, TRAFD1, THOC6, SINHCAF, PHKB, MYH9, USP11, RNF187, SRSF2, SPAG5, NUP43, SRRM1, TKT, TAGLN2, TARS1, USP25, OCIAD1, CDC27, RSRC2, COPB2, FNBP4, TTI1, NCAPG, NDEL1, ATP6V1E1, CYFIP2, ZNF503, USP39, FN1, RPL22, PPP6R1, GEMIN2, ALB, PSMB3, SDE2, HUWE1, GNAS, ZC3H15, CD59, CALM2, DYNC2I1, CAMK2G, AGGF1, PDCD6, SEC31A, BAG4, CEP120, GRHPR, TMPO, CHEK1, AP3B1, PNMA8A, DCTN1, UCHL5, USP34, LRRC47, KIF3C, CIAO2B, NHP2, NUP107, GPS1, SLIT2, PSMB6, COPS3, KRT5, EPRS1, CSNK2B, SCOC, TRIM65, DDX6, UTP20, CWC25, SERPINB3, TTC14, LRRC58, CLP1, RRP12, MRPS25, BCS1L, NOB1, BRK1, PPP2R1B, TARDBP, ACTR10, CFAP20, ARL6IP4, RTF1, RPS19BP1, OBSL1, DCAF4, TPR, MTX2, CCT7, CLUH, MTSS2, GPATCH8, POLR2B, C9orf85, RPS23, PEBP1, PRMT5, IFT122, FTH1, WDR35, HNRNPC, NELFB, RPS26, HEXIM1, KIZ, HECTD1, RPLP2, HSPA8, SPC25, UQCRQ, MTAP, TMEM43, ATP6V0A2, USP15, EIF3F, TASOR, CTTN, BCKDK, RPS27A, CPSF7, HNRNPL, NAT10, YEATS4, MAT2A, ZCCHC12, AURKA, FBXL5, RNF2, DDB1, COG8, RAI14, NAA10, RPN1, RPL7L1, HMGXB4, WDR83, COG2, DLG1, G6PD, GPHN, CRY2, ANKRD13A, DYNLL2, GMEB2, EEF1A1, NOP56, RTN3, PRPF38A, MLLT1, EIF3D, RABL6, FKBP4, CTH, CDC25B, RPL27, SPR, TFAM, AP2A2, PSMG1, MTOR, WBP11, MPG, PPIL2, DNAJB6, HSP90AB1, AHSG, ILF3, IREB2, PDK1, EXOC4, EEF1B2, PPFIA1, DSTN, KIN, SLC25A6, MRPS27, MCM3AP, PPP2R1A, AP3D1, MTR, DDX18, CDK7, PSMD4, TUBGCP3, H2BC12, RAB11FIP2, DDX3X, HAUS7, PRKDC, FLII, EIF3G, LRCH3, RPS6, LARP1, PTRH1, CHCHD6, PCNT, BRD9, SDC2, SHPRH, CUL7, RPL28, WRNIP1, CPSF4, VHL, PPP6C, SF3B6, MAP3K15, DCAF11, MIB1, POLDIP3, TTC7A, SF3A1, TUBG1, MRPS18B, MED27, SNRNP27, ERP44, NCAPG2, FTL, COPS6, NDUFS5, SCNM1, FBXO34, MRPS33, ANXA1, PARP4, COX15, TCEA1, DDX55, PTMA, PIGK, RPS3A, ATP5F1C, EEF1D, CARS1, PDIA5, LRPPRC, ARG1, FBXW5, TM9SF3, TAF10, ERLIN1, CNOT10, TSR3, CARHSP1, MYL6, RBCK1, POLR1B, USP16, TBCD, IMPDH2, PCF11, NIN, TECR, TUBGCP2, CDKN1B, FBXW2, MLST8, SUN2, DIMT1, GAR1, CANX, PRKRIP1, RACGAP1, HSBP1, AQR, CDC5L, ABCF2, SAR1B, SMPD4, GRB2, DSP, ANKRD52, RPL21, CDK17, ELAVL1, LSG1, NONO, ACACA, TJP1, PSMC6, SLC25A4, VAPA, CDK2, PRP4K, SRSF10, HDGFL3, G3BP1, INPP5K, PRKAR2A, THOC3, HSPH1, SKP1, KNTC1, FANCA, MID1IP1, HAUS1, KPRP, MRPS22, PPA1, EIF3A, USP7, PABPC4, SRSF7, KRT9, MACROH2A2, PUF60, TBL2, RAC1, CPSF1, S100A8, FXR2, HAUS5, MRPL55, ZKSCAN5, PRPF4, CS, COPS5, FBXO25, SMNDC1, PA2G4, SRSF3, COPS7A, MOGS, KCTD3, FAR1, GNB2, UTP18, NME7, ACTB, GTF3C3, EIF2S3, SPC24, PSMB4, PKP1, DEF6, FBXL15, NUP188, HNRNPM, SLC25A3, ENY2, RNF168, HAUS2, LAMTOR1, YWHAZ, GOLGA3, IARS1, RPL10A, LETMD1, DEPDC1, FBXO31, KHNYN, AP5S1, CENPK, SGF29, SLU7, AK2, PGAM5, CDC7, RAD23B, VPS11, USP5, ANP32B, TRIP11, DKC1, DMKN, DNAJA1, DDX24, GTPBP4, GTF2H3, COPS4, RBBP7, DOCK4, THADA, AAAS, TPX2, FAM50A, PIP, VDAC2, STIP1, RPL18A, CNN3, DDX49, CNOT12, KCMF1, SAP30, AP5Z1, SNRPC, LYZ, COPG2, ELP1, RBBP6, CA13, PPFIBP2, MRPS5, HSP90AA1, RPSA, TRIM5, KIF2A, CRIPT, WDR91, RPS14, PSMD10, NELFA, PHF8, TSC1, KIAA0825, SSBP1, RPS24, SEC23B, HSPE1, EZH2, RPL34, FBXW7, NUP160, CARM1, OGFR, DROSHA, NAF1, SLC25A1, DHX9, PPIH, HPS5, FOXN2, H1-2, PHF6, TUFM, SNRPF, RPL26, P4HA1, NCOA4, BAIAP2L1, PDE4DIP, ELOA, GEMIN6, SUGT1, MRPS28, BIRC6, HSPBP1, CTSA, ZNHIT2, MRPS12, MELK, TRAPPC10, C19orf53, RPS2, PPIL1, RPL15, SNU13, GLO1, CKB, WDR45B, PPARD, GTF2H1, VPS16, RPS18, HECA, CALML5, SMIM11, UBE2S, CLPB, HDAC2, SCD, PRPF38B, MAP3K6, ZFYVE26, KLHL17, IFT140, CSNK1A1, PANK4, OCRL, ATP5F1A, JCHAIN, APMAP, PRPF19, SNX18, RBM23, PDE12, RPL14, RRP7A, MCM7, ELP6, TXNDC12, ZYG11A, PHF3, PKM, ATAD3B, HNRNPR, HPS3, FLNA, RPL35A, RPL29, CAPNS1, CDT1, UBAC2, NUP205, VPS18, UBE2M, POLR1A, PRKAB1, SMC4, DERA, PDIA6, TNFAIP1, GARS1, ANKRD54, RPL10, RBM8A, PYGL, TFB1M, PHIP, CNOT6L, COPA, SRSF1, KBTBD7, CPA4, NXF1, EPB41L3, ARF3, DHX36, ECH1, GLYR1, COPS2, SNTB2, ADAMTS15, MARS1, SRSF4, ATP5IF1, CDC16, RRP1, TXN, PIK3R4, MTCH2, AP5B1, HNRNPF, CEP78, CEP83, CCT8, KIDINS220, RBM3, BZW1, SEC24B, DCTPP1, PEF1, CDSN, KRT77, CCDC138, SRRM2, SUPT5H, PPP5C, DEDD, FAU, RPS27, KIFAP3, TRAPPC12, PABPC1, MID1, RNF31, SET, KTN1, PTBP1, ENO1, TERF1, CCDC125, THRAP3, HSD17B10, RNH1, MRPS11, COA7, NUP58, ATRIP, RPL32, YPEL2, TSN, EIF1, DTL, KRT2, MARCHF5, KCTD17, LRPAP1, CUL4A, TAF2, PDK2, LARS1, IPO9, POLA2, PLPBP, YWHAH, COPB1, CDC23, TRIM9, NUP37, GTF2B, CLEC16A, INTS9, P3H4, PSME4, CCNF, CEP85, DHX30, PSMD12, SHMT2, NUFIP2, SLC25A22, TARS2, FBXO21, TCEAL9, DIAPH3, PRDX4, UBE2O, PRKACB, RTRAF, RABGGTB, KPNA2, SSR1, HMGB3, WDR26, NEFM, KDM5A, TRIP4, ILF2, FARSA, PRRC2B, HADHA, GCN1, MRPL36, TRAF7, RNF138, ZMYND19, SNRPE, PPP2R5D, LMNA, VPS13D, SNRPN, C17orf75, HNRNPUL1, ETNK1, MRPS10, OIP5, LBR, MCM5, PAXBP1, TRIM28, UBE3C, USP45, MYBBP1A, PNPLA2, CKS1B, SFXN4, MRPS9, PSMD7, LSM14A, KLHDC2, MRPL38, RTL10, CEP57L1, WDCP, TBK1, FANCL, MFN1, ATP6V1B2, ESYT1, GID4, MTA1, LMNB2, RP9, MESD, ADD1, PNISR, XRN2, CAT, PPP4R1, PC, SGPL1, NCDN, MRE11, STAG2, ZNRD2, GBF1, RPL23, IDH3B, TEX10, ARMCX3, BLMH, GIGYF2, LRCH2, SNAP47, ATP6V0D1, SEC24C, BAG3, PSMF1, ALOX12B, MPRIP, BAG6, CASK, BTBD3, GPAM, CSTA, RCN2, MRPL24, RBM25, NUP50, GGH, UPF3B, SERPINH1, SAP18, FBXL4, UQCRC2, ELOF1, BTRC, ASCC2, HADHB, CBX5, PSMD1, SLC25A11, HYCC2, HDAC6, PM20D2, MSN, KLHL11, MTPAP, YPEL5, RRM1, PLK1, IMP3, P4HB, EPS15, KIF20A, DHX38, NKAP, ATG14, HINT1, TELO2, WDTC1, HSPB1, MRPS26, DNAJC8, LGALS3BP, BTF3, MPP2, LIAT1, MED12, AGK, CAPZB, MED17, GAPDH, EIF3E, NEK2, KCTD10, RPL11, NFKBIA, CSE1L, CACHD1, SPTBN1, KRT10, CDK12, LUC7L, KLHL21, LSM8, HNRNPA2B1, WDR82, ZER1, ZBTB18, DDA1, GUSB, SEC13, SKP2, CFAP53, TANGO6, AMBRA1, PTOV1, ANAPC2, INO80B, ISOC2, RPL9, FBXO28, DDX41, POF1B, POLR1C, DCAF15, CMBL, NEMF, DNAJC13, NCCRP1, SACS, EXOC1, FRA10AC1, MRPS35, SNRPA, MAPKAP1, IQSEC1, SF3B5, POLR3A, RCC2, RO60, DDX20, FBXO7, ERCC1, FEM1B, RPL5, AKAP17A, MRPL4, RPS9, SEPTIN2, CCDC124, MRPL47, EIF3L, URB1, RBMX2, DHX40, GPATCH4, COG1, PPIL3, SSR4, ZC3H18, SF3B2, PSME3, RNPC3, INTS4, CIAPIN1, EIF5A, MED1, GRIP1, HSPA4, PIK3C2A, DCD, LUC7L3, FUBP1, RNPEP, SLC16A1, RTF2, EPB41L4B, H2AZ1, INTS1, IWS1, NUP85, STMN1, GPALPP1, KDM4A, TRIM25, DISC1, CMSS1, UTRN, TCERG1, ZKSCAN1, MIOS, C1QBP, PPIA, TRAPPC2, ACIN1, ALYREF, DYNC2H1, MOCS2, OGT, SMARCA5, VPS26A, PIK3R2, C12orf43, SERPINB12, SMARCA4, XRCC5, YME1L1, SNRPD3, CCT2, CSNK2A2, TUBB, PELO, SERF2, IGF2R, SEC63, GLMN, HNRNPLL, CCDC47, HSPA9, DUSP11, CDC20, TRRAP, TBL3, MUCL1, PRDX2, DNAJC9, NOSIP, TGFBRAP1, SUN1, NIFK, TYMS, BRD3, ZCRB1, PMPCB, P3H1, PCBP1, ABT1, DLG3, HMGB2, FLG2, DYRK1A, MMS19, HAUS4, H2BC26, B3GALT6, GEMIN4, PTCD3, INTS3, UBXN1, PSMD3, FBXO3, SEC11A, ASB3, KRT17, MON2, NRM, RPA3, MLLT3, GSK3B, HAL, UBE2L3, MRPS17, UBXN7, MAP4, TIPRL, UBR1, TMEM201, RPL7, CDC42EP1, S100A13, KRT16, ARGLU1, PSIP1, KLHL23, ZW10, RFC5, RELA, ACO1, NUP98, KIF3A, FABP5, CHERP

Column: 41589_2023_1392_MOESM7_ESM.xlsx-Fig_5d-293T_cells_treated_with_MZ1_compared_to_DMSO_control_SBMs_with_CV_15_were_filtered
Caption: **Source data**  Statistical source data
Genes (87): BTRC, FBXO9, FBXO11, DCAF16, DCAF8, KLHL13, SKP1, ZER1, FBXO22, NUP43, KCTD5, PWP1, RBBP7, DCAF4, DCAF13, LRRC14, FBXO28, KLHDC10, CRBN, SMU1, FBXW5, WDR82, DCAF12, KCTD10, KCTD7, LRR1, FBH1, APPBP2, VHL, RACK1, SNRNP40, SKP2, DCAF1, RBBP4, KLHL22, DTL, KLHL21, FBXL3, FBXO5, ZYG11B, WDTC1, CIAO1, KLHL12, BTBD9, DDB1, TRPC4AP, FBXO21, DDA1, FBXO7, FEM1B, KCTD9, KBTBD7, KLHL7, FBXO30, FBXO45, DCAF5, FBXO33, FBXO42, DCAF6, KCTD3, DCAF10, KLHDC2, FBXL18, FBXW7, SKIC8, FEM1A, FBXL4, KEAP1, FBXO25, FEM1C, PAFAH1B1, PRAME, DDB2, FBXW2, KLHDC3, TNFAIP1, FBXW11, AMBRA1, KLHL9, WDR26, DCAF11, DCAF7, ERCC8, FBXL5, FBXO3, FBXO31, KLHL11

Column: 41589_2023_1392_MOESM7_ESM.xlsx-Fig_5f-293T_cells_treated_with_ferric_ammonium_citrate_FAC_compared_to_PBS_control_SBMs_with_CV_15_were_filtered
Caption: **Source data**  Statistical source data
Genes (86): DCAF5, CIAO1, FBXW2, DCAF7, BTRC, FBXO31, FBXO38, FBXO28, KLHL7, ZYG11B, RACK1, DCAF1, FBXL18, FEM1C, RBBP4, DCAF4, DCAF6, LRRC14, LGALS3BP, FBXO21, AMBRA1, ZER1, KCTD10, FBXO42, ZYG11A, FBXO3, KLHL12, FBXO11, GRWD1, WDR59, KBTBD7, LRR1, FBXL5, ASB6, FBXL17, DCAF16, PAFAH1B1, KLHL26, BTBD9, FBXO7, FBXO45, DCAF12, FBXO33, FBXW7, FBXO9, SMU1, SKIC8, KLHDC3, SHKBP1, SNRNP40, SKP2, DDB2, DCAF13, KEAP1, NUP43, DCAF15, FEM1A, KLHL13, FBXO22, FBXL14, KCTD3, DDB1, RBBP7, WDR82, APPBP2, DCAF10, FBXO30, EED, WDR12, KLHL22, FBXL3, FBXL15, KLHDC2, FEM1B, FBXO25, TRPC4AP, WDTC1, PWP1, KLHL42, FBXO5, ARMC5, KLHL11, WDR26, KLHL9, KCTD9, KCTD13

Column: 41589_2023_1392_MOESM7_ESM.xlsx-Fig_5h-K562_cells_treated_with_TNF_compared_to_PBS_control_SBMs_with_CV_15_were_filtered
Caption: **Source data**  Statistical source data
Genes (76): KLHL36, KCTD9, FEM1C, TOR1AIP2, DCAF13, KLHDC3, FBXO6, SKP2, SMU1, DCAF7, FBXW5, KLHL11, BTRC, FBXW11, FBXO45, FEM1A, DCAF5, KLHDC2, FBXO33, BTBD9, PWP1, TRPC4AP, DCAF6, FBXW2, DCAF8, WDTC1, DTL, KLHDC10, APPBP2, BTBD1, FBXL18, SNRNP40, DCAF1, ZYG11B, ZER1, AMBRA1, KCTD7, LRRC58, KLHL12, LRRC14, FBXO11, FBXL15, FBXO42, DCAF10, DCAF4, KBTBD6, FBXL20, KCTD5, FBXO22, KLHL26, CRBN, FEM1B, DCAF16, FBXO21, VHL, PRAME, FBXO5, RACK1, DDB1, FBXO3, RBBP4, NUP43, KLHL22, KEAP1, KLHL21, KCTD10, PHIP, LRR1, FBXO9, FBXO7, DCAF12, FBXL12, DCAF11, FBH1, WDR26, DDB2
